Paper: PMC12153128 (part 4 of 9)
Gene lists read by software from the paper's tables and supplementary files (Rummagene). Names were converted to human gene symbols, whatever the organism studied; row order is not kept.

Column: 10020_2025_1266_MOESM5_ESM.xlsx-cluster10-genes_no_LOC
Genes (277): SNX10, UPP1, HILPDA, IL2RG, EMILIN2, PSTPIP1, TIMP2, PTP4A2, EMP3, RAC2, CCL4, CLEC4A, CD74, SLC11A1, BASP1, TLR2, SUSD3, ACTR3, CD44, F13A1, CTSZ, UCP2, CORO1A, KYNU, RHOG, PTGER4, NAAA, RAB32, ARHGAP30, LGALS3, HCK, LCP2, FERMT3, PSMB9, BCL2L11, SOD2, LIPA, PSAP, B2M, PYCARD, EDEM1, LILRA6, UNC119, SAT1, NFAM1, CD163, TARS1, CCL3, REL, HMOX1, SAMSN1, TNFAIP3, ATP6V1E1, TFEC, SLC15A3, FTH1, BIRC3, CTSC, HEBP1, IRF5, LAPTM5, NIBAN1, VAV3, ZEB2, NQO2, MAPKAPK2, CD37, S100A4, IFI30, CSK, LITAF, BCL2L15, FNIP1, GPR183, ST8SIA4, CSF2RA, FGR, MAPK6, HK3, SIRPA, GRN, TCIRG1, ARPC5, EVI2B, IL6R, LAT2, PTPN6, ARG2, TIPARP, CD83, IL1RN, SSR4, CSTB, PLEK, CTSA, NFKBIA, RIDA, FTL, SDS, PTPN18, ARPC4, RAP2B, ATP6V1F, HLA-DMA, LCP1, PPIF, CKB, AIF1, ATG3, APBB1IP, STK10, HLA-DMB, PIK3AP1, PRR13, CYBB, IFNGR2, ARPC1B, HSPD1, MSR1, HSPA5, LGALS1, PPT1, TYROBP, STX11, PARVG, NCF4, MAP3K2, IRAK2, CXCL8, TKT, CD53, LST1, IFI16, MAN2B1, VCAN, CREG1, CFD, RHOQ, TNIP1, SAMHD1, LDHA, CTSB, COTL1, SCPEP1, CCR1, MYO1F, EPSTI1, HSPA8, ITGB2, PLIN2, PGK1, SRGN, SOAT1, PLBD1, MAPRE1, SMAP2, PRELID1, GPSM3, PIK3R1, RAB8B, GMFG, CXCR4, SDCBP, PTPRJ, MYO1G, ICAM3, KCTD12, MOB1A, RETN, METRNL, LGMN, RGS10, PTPRC, GPX1, RGS19, PSMB8, EIF4A1, FCGR3A, CFP, BTG1, NFKBID, CHI3L1, PGD, CSF1R, IL4R, BCL2A1, ENO1, IRF8, DENND4A, LYN, LY96, ALOX5AP, WIPF1, NCF2, TIPE2, TNFSF9, PICALM, MAFB, MILR1, GRB2, CD68, SLC1A5, PABPC1, CCL15, BTK, AMDHD2, DUSP6, CMTM7, FCER1G, TNFAIP8, IL1A, C5AR1, PTPN1, JPT1, WAS, DNASE2, RUNX1, CYRIB, FXYD5, SLC43A3, RASGEF1B, CTSS, ATP6V0B, NCKAP1L, TLR4, CYBA, PDXK, ASRGL1, ARL11, S100A12, PARP6, SYNGR2, BIN2, CAPG, SLC6A6, IQGAP2, FYB1, LY86, SPI1, CD55, GAPDH, NFKB1, ARPC2, NRROS, TNF, TPM3, HSPH1, DOCK10, MS4A8, DUSP2, EFHD2, PDE4B, TNFRSF1B, DOCK2, LRRC25, MPEG1, ARPC3, MRC1, PLAUR, HCLS1, CLEC4D, HERPUD1, SGK1, CD86, CACYBP, CAPZA1, OAZ1, SYK, NLRP3, PMAIP1, S100A9, SLC2A6, NFKBIZ, PFN1, HSP90AA1, RAP1B, TAGAP

Column: 10020_2025_1266_MOESM5_ESM.xlsx-cluster11-gene
Genes (349): TMEM67, PCBD1, FBXO15, CFAP61, STK33, HSPA4L, PLXNB1, CCDC88C, VAPA, IGFBP5, SPATA18, TSNAXIP1, CETN2, FLACC1, CALM2, CCDC66, CSPP1, EFCAB11, IFT74, OSBPL3, SNTN, SPAG6, IQCC, FAM227A, NNAT, SPAG17, TOGARAM1, IFT80, LRRC34, ERICH2, PON1, CFAP70, CNTRL, PPIL6, ODAD2, KIF27, CCDC60, DRC2, TPPP3, STX19, DZANK1, CALML4, DYNLRB2, VMAC, CCDC78, CKB, DNAJC10, GJB7, ASRGL1, CCP110, CIMAP3, CDKL4, TMEM107, KCNRG, DZIP1L, RPGR, ZNF474, DNAH12, KRT8, GPR155, SOX2, TTBK2, FAM229B, TEKT1, LHB, LRGUK, CFAP52, TIPE1, STRBP, ULK4, FAM161A, DNAH6, MME, MNS1, ZBBX, PACRG, RUVBL2, DNAH11, FSD1L, PRR29, SLC16A11, CLXN, APOBEC4, CDKL2, CFAP45, LSM8, DNAI3, RSPH9, PPFIBP2, AQP4, SMPD2, GOLGB1, FOXJ1, ODF2L, DEUP1, FAM13A, TACC2, NEK10, PPP2R5C, TFF3, DNAI2, IQCE, VWA3B, CAPSL, PON3, SPAG1, ADGB, SPATA17, DNAAF1, CLDN4, ALMS1, ALDH2, SUGP2, CEP290, ANK3, REV3L, ANKRD66, CFAP36, PCNX4, SLC26A2, ALCAM, LPCAT4, DRC12, VWA3A, MYH14, EPCAM, CFAP69, EHF, CC2D2A, DRC1, PERP, DNAAF11, MAP1A, DHRS7B, PCM1, PCNT, ROPN1, UBXN11, EIF3I, DNAJB13, TSPAN19, SYNE1, LRRC10B, DNAAF3, CDKL1, MAL2, VWA1, TSKU, SLC44A4, WDR38, TTLL6, DNAI4, ARMC3, CIMAP1B, IFT54, AK9, LRRC23, CCDC190, RAMAC, ODAD1, TTC21A, ALDH1A1, TSGA10, TUBA4A, SLAIN2, TNFRSF6B, DCDC2B, NUDC, HYDIN, CCDC170, CERKL, ISYNA1, MYB, IFT88, CIMIP2B, TMEM254, MORN3, PRDX5, HYCC1, SPEF2, SPA17, LZTFL1, RIBC1, SPEF1, DYNLL1, AKAP9, TST, CHCHD10, DYNLT2B, CCDC17, CD55, LRRIQ1, TSPAN15, IFT22, WFDC3, IFT27, RIBC2, CFAP210, UBXN10, IFT57, ERICH3, KLF5, RSPH1, CATIP, RPGRIP1L, CFAP20, ROPN1L, CFAP263, CFAP44, BCAS1, CFAP161, ST6GALNAC4, TEX9, IZUMO4, SEMA3E, IFT81, DPCD, CFAP100, TEKT2, PTPN13, WDR54, TSTD1, VMO1, ECT2L, CALM1, AK7, CDHR4, DRC11, MAPRE3, TSPAN1, SOX9, OSCP1, EFCAB6, CCDC146, CDC14A, PLPPR3, ELOF1, ATXN2, MORN2, CCDC138, PRRG4, DNAH7, RABL2B, MAK, ENKUR, CAPS2, RSPH4A, LRRC71, DSP, CDH1, SAMD15, LRRC46, TMEM212, DYDC2, GLCCI1, LARP1B, RSPH14, HIPK1, NKX2-1, CFAP43, DYNC2H1, MBD1, EFHC1, DRC3, PRR15L, CCDC181, MT-ND3, CCDC40, ACSM3, MGST1, FBXW9, STMND1, DNAH9, ARMC2, NSUN7, MLF1, DYNC2I1, PLTP, KIF9, IFT122, FHAD1, RBL2, CFAP47, NME9, KIAA2012, CEP126, MECOM, DYNLT1, DNAH3, IFT140, ELF3, TOB1, SAXO2, LCA5, CCDC180, FAM216B, RFX3, HMGN3, NBEAL1, TMC4, FANK1, TTC12, DRC5, GALNT3, PLXNB2, DRC9, CCDC81, KIF3A, SMIM5, IQUB, DNAH10, PROM1, INSR, DNALI1, DYNLT4, DTHD1, CFAP144, AKAP14, FBXO36, TMEM52, PTOV1, DNAAF6, EZR, EMB, IFT38, ODAD4, SPAG8, CCDC39, CFAP54, IFT52, ORMDL2, PIH1D2, EPHX1, ATP13A3, CCDC89, ZC2HC1A, WFDC2, DNAI7, ARHGEF28, ZMYND10, NEK11, SAXO4, FOXA1, FAM81B, CFAP251, DNAH5, WWC2, LDLRAD1, AGBL2

Column: 10020_2025_1266_MOESM5_ESM.xlsx-cluster11-genes_no_LOC
Genes (371): EPCAM, AGBL2, PERP, EIF3I, ZMYND10, CFAP251, RPGR, RSPH14, IZUMO4, LCA5, DNALI1, IFT22, IFT54, TACC3, ANK3, CCDC181, ARHGEF28, LRRC10B, UBXN10, TOB1, DZIP1L, CCDC138, VWA1, CKB, DNAAF6, AK7, TSPAN15, SYNE1, PON1, IQUB, SMIM5, ROPN1L, MAPRE3, DNAH12, DNAJB13, DRC2, CCDC89, DRC3, CFAP44, MAL2, KIF9, DYNLT1, REV3L, VMAC, NUDC, CRIM1, EFHC1, NEK11, DNAAF1, LRRC9, CAPSL, CFAP36, ARMC3, RSPH4A, WFDC3, AKAP9, HSPA4L, CHCHD10, DRC12, SNTN, PPFIBP2, IFT74, CLU, TPPP3, CCDC170, IQCC, ELOF1, IFT81, MAK, TMT1A, ASRGL1, DNAI3, PLXNB1, TTBK2, DNAI4, DYDC2, VWA3A, SPAG8, DNAH6, DNAH5, OSBPL3, SUGP2, CEP290, DYNLT4, CD55, DCDC1, CDKL1, LRRC71, SEC14L3, PON3, KLF5, ODAD2, CCDC39, RSPH1, MME, TTC21A, PPIL6, FAM81B, CFAP210, MT-ND3, SLAIN2, SPA17, IFT122, HMGN3, AQP4, LRRIQ1, KRT8, HYDIN, DHRS7B, LZTFL1, CCDC30, CCP110, IFT140, ZBBX, PCNX4, DNAJC10, FBXW9, SPATA17, EZR, CFAP54, DYNC2I1, CFAP144, AKAP14, SLC44A4, TMEM254, LRRC46, EFCAB10, FSD1L, CIMIP2B, MORN3, ODF2L, CCDC78, IFT38, LDLRAD1, CCDC88C, CERKL, ZNF474, RPGRIP1L, ERICH3, TSPAN19, CCDC40, LSM8, ATXN2, CFAP97D2, PIH1D2, EHF, TMEM212, DYNC2H1, CAPS2, SPAG17, WDR54, SOX9, CFAP45, SPAG1, GLCCI1, VMO1, CIMAP3, KIAA2012, ST6GALNAC4, CC2D2A, MECOM, RAMAC, SLC16A11, TSNAXIP1, MBD1, CATIP, ALDH2, EMB, ODAD4, ALMS1, CLXN, IFT27, CXCL17, DNAI2, PLTP, HIGD1A, TMEM52, DRC5, TUBA4A, PLPPR3, RBL2, PTOV1, CYP4B1, FAM13A, UBXN11, PRDX5, PRR15L, DNAI7, DYNLL1, STMND1, IQCE, EPHX1, CDKL4, CFAP61, DYNLRB2, SEMA3E, CALM2, DRC9, CDHR4, SPAG6, TMEM67, IFT88, ANXA8, CCDC81, TEKT2, CETN2, CALM1, DRC11, IFT52, WWC2, PPP2R5C, STRBP, TIPE1, CFAP69, CIMAP1B, CFAP52, SCGB2A2, CCDC146, CCDC66, TNFRSF6B, HIPK1, FBXO15, AK9, IFT57, ARMC2, NKX2-1, GPR155, ORMDL2, ADGB, TEKT1, NNAT, TSPAN1, TMC4, SAMD15, FBXO36, CCDC190, DZANK1, FOXA1, APOBEC4, MNS1, BCAS1, ALDH1A1, ECT2L, TSTD1, SOX2, DNAH10, WFDC2, PLXNB2, DSP, LRRC23, TSGA10, ZC2HC1A, ODAD1, CFAP100, FHAD1, PRR29, SPATA18, MYH14, STX19, WDR38, DCDC2B, LHB, CALML4, SAXO2, TMEM107, SPEF2, KIF3A, KIF27, CNTRL, LRRC34, DYNLT2B, FAM216B, CFAP43, HYCC1, MLF1, ELF3, LARP1B, ACSM3, FAM161A, FANK1, AADAC, SLC26A2, KCNRG, NBEAL1, RUVBL2, FAM227A, DNAAF11, GALNT3, TSKU, CFAP263, ERICH2, CDKL2, VAPA, ANKRD66, SAXO4, VWA3B, MGST1, OSCP1, ENKUR, GOLGB1, CLDN4, MYB, DPCD, CFAP161, RIBC2, PTPN13, DEUP1, TOGARAM1, TEX9, FLACC1, PROM1, ALDH3B1, DTHD1, CFAP20, CSPP1, NSUN7, DNAAF3, CCDC180, ROPN1, ALCAM, DNAH9, CDH1, CCDC60, PCBD1, GJB7, CCDC17, INSR, CFAP46, FOXJ1, TTC12, TUBB4B, TACC2, NME9, KRT19, PACRG, STK33, LPCAT4, RABL2B, CDC14A, RSPH9, IFT80, EFCAB11, CFAP70, ISYNA1, SMPD2, MORN2, PRRG4, EFCAB6, ATP13A3, TTLL6, MAP1A, DNAH3, DNAH11, NEK10, RIBC1, IGFBP5, RFX3, LRGUK, SPEF1, CFAP47, DRC1, DNAH7, PCM1, TFF3, ULK4, PINLYP, FAM229B, TEKT4, CEP126, PCNT, TST

Column: 10020_2025_1266_MOESM5_ESM.xlsx-cluster12-gene
Genes (144): CLIC4, PECAM1, CAVIN3, ENTPD1, HEY1, ARL15, PTPRM, RASIP1, KLF2, LRRC8C, S100A4, AMD1, ANXA2, CD9, RIPOR1, MYOZ3, TMEM100, PALMD, VWF, EDN1, PROCR, TMSB4X, TEK, ADGRF5, ARGLU1, FBN1, RAPGEF5, TCF4, RNF144B, APP, RAMP2, PLK2, SWAP70, MSN, TAMALIN, NOTCH1, MTSS1, ID3, EHD4, VAT1, MECOM, CDH5, ENG, JCAD, ACVRL1, LIMA1, EMP1, HHEX, FN1, COL18A1, STOM, CLEC3B, CXCL12, SOX17, HSPA12B, FZD6, CD34, PODXL, PAM, GJA5, ELK3, CALM1, ECSCR, MAPK12, CCNYL1, JAG1, SLC3A2, CD59, RHOC, ATP13A3, UTRN, NOS3, ITGA5, FLI1, ITGA6, NPDC1, WWTR1, SPARCL1, BMX, PTMA, TAGLN2, HEG1, AZIN1, ECE1, S1PR1, BAG5, PIK3R3, EGFL7, SMAGP, STMN1, PTPRB, MMRN2, PDLIM5, SLCO2A1, KTN1, TMOD3, NT5E, CALCRL, USHBP1, CYYR1, CLIC1, ORAI1, HYAL2, EPAS1, PLEKHO1, CLEC14A, LDB2, ACTG1, ASS1, PDLIM1, DDAH2, LTBP1, LMO2, LMCD1, TM4SF1, THSD7A, CDK19, TCN2, ADAM15, PEA15, ID1, TPM4, ARPC5L, LUZP1, CD82, KITLG, GJA4, MMP28, PREX2, LIMS2, PNP, NXN, PLVAP, SHE, THBD, CD320, HPGD, SMAD6, CLIC2, MANSC1, B2M, RDX, RPS6KA3, FBLN5

Column: 10020_2025_1266_MOESM5_ESM.xlsx-cluster12-genes_no_LOC
Genes (152): TRIM65, CLU, LRRC8C, PDLIM1, STMN1, HHEX, FBLN5, MAPK12, THSD7A, COX17, ATP13A3, MYOZ3, LUZP1, PREX2, PNP, JCAD, LDB2, PAM, USHBP1, FZD6, BMX, NXN, CALM1, AZIN1, BAG5, VAT1, ITGA5, ELK3, ARPC5L, ADAM15, PALMD, TEK, MMP28, TAGLN2, ITGA6, CCNYL1, HEG1, NT5E, HEY1, CLIC2, ACVRL1, FLI1, B2M, ENG, CXCL12, NPDC1, LIMS2, SPARCL1, RAPGEF5, APP, PROCR, THBD, SLCO2A1, HYAL2, RDX, HSPA12B, PIK3R3, GJA4, LIMA1, SHE, PECAM1, ARL15, PLK2, FBN1, TPM4, GJA5, CDK19, MSN, RIPOR1, ENTPD1, NOS3, MMRN2, RHOC, PLAAT3, EDN1, TMSB4X, KITLG, SLC3A2, TMOD3, ECE1, ADGRF5, JAG1, SMAGP, KTN1, SWAP70, EHD4, LMO2, LMCD1, EPAS1, WWTR1, CYYR1, MECOM, DDAH2, LTBP1, NOTCH1, ACTG1, PTMA, RAMP2, MANSC1, ARGLU1, ANXA2, AMD1, PLVAP, CD320, PTPRM, CDH5, ECSCR, CD82, EMP1, CLEC3B, CYB5R3, CALCRL, COL18A1, CAVIN3, HPGD, EGFL7, STOM, S100A4, TCN2, ID1, PTPRB, S1PR1, CD59, CD9, SMAD6, PLEKHO1, PDLIM5, VWF, PEA15, CLIC4, TAMALIN, PODXL, FN1, ID3, TMEM100, CD34, ORAI1, RPS6KA3, ASS1, CD46, SOX17, RASIP1, CLEC14A, TM4SF1, APOA1, UTRN, TCF4, CLIC1, SORBS2, RNF144B, MTSS1, KLF2

Column: 10020_2025_1266_MOESM5_ESM.xlsx-cluster13-gene
Genes (117): LIMS1, TAGLN, NR2F1, PEAR1, FAM114A1, TBX4, ARHGDIB, CDH6, MYL6, MT-ND4, ANXA6, P2RY14, TPPP3, TGFB1I1, VCL, TPM4, ARPC1B, PID1, TBX5, ADGRG6, PRKG1, MYO1B, FERMT2, PCDH18, MARCKS, SEPTIN11, CHN1, SMARCD3, CALD1, GUCY1A1, RBP4, COL6A1, CAMK2N1, TMEM176B, TPM1, CCRL2, HIBADH, DES, COL6A3, OLFML3, PDE5A, PAG1, FAT1, SDC2, HIGD1B, RASL12, LPP, F2R, APOE, PGM5, MGST3, SEPTIN7, EDNRA, WFDC1, PLN, TPM2, RERG, LGALS1, PPP1R14A, NOTCH3, NCK2, CD248, COL4A1, ZEB2, PPIB, SCARA5, NES, ACTA2, LAMA4, FAM162B, PCOLCE, F2RL2, PPP1R12A, LMCD1, KCNJ8, MFGE8, PEAK1, BGN, GJA4, MYLK, SEMA5A, COXFA4L2, RGS5, YWHAB, TMEM176A, HEYL, SOX5, GJC1, PKIG, GUCY1B1, ARHGAP42, GPC4, EVA1B, SEPTIN4, SMTN, EPB41L2, ARPC1A, ITGB1, PTEN, CST3, NCKAP5, MT-ND1, NR2F2, ADAP2, LHFPL6, SUB1, RARRES2, IGFBP7, ANTXR1, C1QL1, LRRFIP2, ITGA1, GADD45A, REM1, SPATS2L, FILIP1, MT-ATP6

Column: 10020_2025_1266_MOESM5_ESM.xlsx-cluster13-genes_no_LOC
Genes (123): SOX5, WFDC1, SUB1, LAMA4, MT-ND4, PAG1, RBP4, PEAR1, MYL6, GJC1, PRKG1, NOTCH3, PLN, RGS5, NES, CD248, PTEN, ADAP2, PCDH18, NR2F2, SPATS2L, ACTA2, ITGB1, RASL12, FERMT2, SDC2, APOE, RERG, TUBA1A, ANXA6, LMCD1, MFGE8, TBX4, BGN, SCARA5, PID1, COL6A3, IFI27L1, PGM5, SMARCD3, SELENOM, TMEM176A, CAMK2N1, GUCY1B1, PCOLCE, COX4I2, FAT1, MT-ND1, EVA1B, PPIB, P2RY14, FILIP1, TBX5, SEPTIN11, TMEM176B, F2R, TAGLN, F2RL2, MT-ATP6, VCL, HIBADH, IGFBP7, SEPTIN7, ZEB2, COL4A1, CCRL2, CALD1, PKIG, TGFB1I1, FAM114A1, LPP, NCK2, DES, TPM2, MGST3, CST3, SMTN, EPB41L2, RARRES2, NCKAP5, PPP1R12A, COXFA4L2, TPM1, PDE5A, CDH6, COL6A1, FAM162B, REM1, SEPTIN4, YWHAB, CHN1, ARHGAP42, EDNRA, PPP1R14A, OLFML3, LHFPL6, CRIM1, GJA4, ITGA1, ARPC1A, ARPC1B, ADGRG6, SEMA5A, KCNJ8, HEYL, C1QL1, MYLK, GPC4, MYO1B, PEAK1, GUCY1A1, MARCKS, ANTXR1, LIMS1, TPPP3, LRRFIP2, GADD45A, LGALS1, ARHGDIB, TPM4, FXYD6, HIGD1B, NR2F1

Column: 10020_2025_1266_MOESM5_ESM.xlsx-cluster14-gene
Genes (84): RASIP1, TEK, EMP1, SMAGP, SOX17, FLT1, CLIC1, LRRC8C, CLEC14A, HSPB1, CLEC3B, ECSCR, TPM3, GJA1, B2M, NOS3, HEG1, CAVIN3, EMCN, CALM1, ITGA6, TPM4, VWF, LTBP1, CH25H, IL1R1, PROCR, CD9, PECAM1, EGFL7, CDH5, PTPRR, ROBO4, PTPRB, ID1, ACKR1, HYAL2, PLVAP, EHD4, CYYR1, CD59, KLF2, ANXA2, CTSC, SNTB2, MANSC1, FAM110D, PALMD, ITGA5, CD34, ARL4D, TCN2, MMP28, LMCD1, MBNL2, MMRN2, LIMS2, TM4SF1, ETS1, APP, ENG, TGM2, CALCRL, LIFR, THBD, RAI14, RAMP2, CA4, VEGFC, FLI1, ADAM15, NPDC1, LHX6, PLEKHO1, ELK3, RPS6KA3, LYVE1, SELP, ACKR3, PREX2, ADGRG6, IFNGR1, S1PR1, SLCO2A1

Column: 10020_2025_1266_MOESM5_ESM.xlsx-cluster14-genes_no_LOC
Genes (89): PLEKHO1, SMAGP, FLT1, LRRC8C, PTPRB, MMP28, CYYR1, RAMP2, S1PR1, ELK3, LYVE1, LHX6, KLF2, CLEC14A, VEGFC, APP, LIFR, CD9, SLCO2A1, ENG, NPDC1, EMCN, GJA1, SOX17, ROBO4, TEK, THBD, CDH5, ADGRG6, ADAM15, ITGA6, CLIC1, LTBP1, EGFL7, VWF, FAM110D, EMP1, ITGA5, LMCD1, SORBS2, CYP7B1, PTPRR, ACKR3, RAI14, IFNGR1, ETS1, CLEC3B, TM4SF1, MBNL2, SNTB2, FLI1, HYAL2, PLVAP, PROCR, HSPB1, EHD4, IL1R1, CA4, MMRN2, PALMD, PECAM1, CD34, RASIP1, PLAAT3, HEG1, LIMS2, TPM4, NOS3, SELP, CTSC, B2M, CAVIN3, ACKR1, CD59, TGM2, CALM1, ID1, CLU, CD46, CH25H, MANSC1, PREX2, TPM3, ARL4D, RPS6KA3, ECSCR, TCN2, ANXA2, CALCRL

Column: 10020_2025_1266_MOESM5_ESM.xlsx-cluster15-gene
Genes (199): HHEX, PEA15, CXCL16, AKAP12, TBX3, DPP4, C1QL1, COXFA4L2, PLN, YWHAB, DGKH, MFGE8, PAG1, CCDC85B, NOTCH3, LMO2, PEAR1, TNFSF10, SCARF1, CARHSP1, LAYN, TM4SF18, HTRA1, ADGRL2, RIPOR1, CALD1, RASAL2, TBX4, PDGFB, NES, NR2F1, LIFR, LPAR6, CALCOCO2, LYN, COL4A1, FOXF1, SLC3A2, DLC1, SQOR, TCF4, SLC16A9, ADGRL4, MVB12A, HSPA12B, ECSCR, ADGRF5, GUCY1B1, PTPRB, GJA4, HECW2, IGFBP6, TIMP4, PCDH18, FMO1, MARCKS, USHBP1, CAV2, ID3, ARHGAP29, IFITM3, TPST2, VASP, TAMALIN, TSPAN7, ACVRL1, EPAS1, CALCRL, B2M, PKIG, CD34, NR2F2, FAM162B, SPARCL1, IL6ST, ARPC1A, RARRES2, LDB2, FILIP1, GNAI2, EVA1B, GNG11, CDH6, SLCO2A1, LHFPL6, ZEB1, EDNRA, EDN1, SEMA5A, GARRE1, THSD1, TNS2, SEPTIN4, RDX, RAPGEF5, RALB, ARRB1, RGCC, EDNRB, APP, BMPR2, DTNBP1, JUP, CLEC1A, EGFL7, S1PR1, SH3GLB1, FAM110D, H2AZ1, ARHGAP42, ELK3, TSPAN18, ITGA1, PPP1R14A, ZEB2, TXNIP, LIMS2, LYVE1, TBX5, ILDR2, AFAP1L1, ID1, KLF2, CLEC3B, KDR, MMRN2, UACA, RASIP1, HPGD, FLI1, JCAD, GRAP, NOSTRIN, EMCN, PSMB9, LUZP1, PRKCH, CNN3, EPB41L2, TEK, ITGA4, ETS1, TGFB1I1, SPARC, ROBO4, PLK2, SMAGP, TMCC3, TIMP3, TMEM176B, NCALD, HIGD1B, TMEM100, RAMP2, WFDC1, CHN1, MYO1B, PPFIBP1, ACTN1, SPTBN1, AFF3, CD47, NPDC1, ERG, PTEN, CD248, TMSB4X, SDC2, GPIHBP1, THBD, SOX17, APCDD1, CLEC14A, PALMD, GPC4, ABLIM3, ARHGDIB, CDH5, GJC1, GYPC, MYZAP, CITED4, RBP1, RASL12, CALM1, PECAM1, NCKAP5, GUCY1A1, DES, ENG, ESM1, SEMA6A, LAPTM5, DOCK9, PCDH17, CCRL2, TM4SF1, CYYR1, LMCD1

Column: 10020_2025_1266_MOESM5_ESM.xlsx-cluster15-genes_no_LOC
Genes (210): CLEC1A, PKIG, FILIP1, GARRE1, SH3GLB1, RALB, TAMALIN, AKAP12, NR2F1, DTNBP1, CARHSP1, CHN1, CALD1, HIGD1B, ADGRL2, PLK2, SLC3A2, CALM1, PEA15, GPC4, NPDC1, ITGA1, MVB12A, ERG, TM4SF18, HTRA1, RASAL2, USHBP1, APP, ARPC1A, HSPA12B, CYYR1, DOCK9, LIFR, FAM162B, RBP1, MYO1B, LYVE1, SPARCL1, CD34, DGKH, ABLIM3, ESM1, MYZAP, PLN, SLCO2A1, HHEX, SEPTIN4, ROBO4, TSPAN18, CCRL2, TCF4, SEMA5A, NCKAP5, ILDR2, TEK, ELK3, EGFL7, CRIM1, CITED4, LPAR6, KDR, PAG1, TMSB4X, TMCC3, NR2F2, EDNRA, PCDH18, PPFIBP1, TBX3, JUP, VASP, CLEC14A, APCDD1, KLF2, TM4SF1, RDX, GUCY1A1, PEAR1, MMRN2, NOSTRIN, SLC16A9, TMEM176B, FAM110D, B2M, FOXF1, FLI1, DLC1, WFDC1, COL4A1, ADGRF5, ACVRL1, PTPRB, CXCL16, YBX3, CLEC3B, CD248, ARHGAP42, PECAM1, BMPR2, IFITM3, LDB2, FMO1, EPAS1, NCALD, JCAD, IFI27L1, ENG, LMO2, GYPC, TPST2, EMCN, PRKCH, ETS1, TIMP3, TBX4, AFF3, TNS2, RARRES2, H2AZ1, HPGD, EVA1B, RASL12, PPP1R14A, TBX5, RGCC, LHFPL6, C1QL1, LAPTM5, ID3, ZEB1, TGFB1I1, YWHAB, GRAP, TXNIP, RASIP1, ARHGDIB, IGFBP6, GJA4, COXFA4L2, GPIHBP1, COX4I2, LAYN, SPTBN1, LIMS2, TNFSF10, TIMP4, ECSCR, RIPOR1, MFGE8, CCDC85B, CAV2, TSPAN7, SCARF1, EPB41L2, AFAP1L1, ZEB2, PSMB9, GUCY1B1, UACA, IFITM1, TUBA1A, CDH6, SMAGP, EDN1, MARCKS, EDNRB, THSD1, CNN3, SEMA6A, ID1, LUZP1, CYB5R3, LMCD1, SDC2, TMEM100, CALCRL, GNG11, DES, GNAI2, SOX17, MAL, GJC1, PDGFB, S1PR1, NOTCH3, IL6ST, SQOR, GBP2, DPP4, RAPGEF5, PCDH17, CDH5, ITGA4, HECW2, PTEN, ARHGAP29, LYN, APOA1, ARRB1, CD47, THBD, RAMP2, NES, CALCOCO2, ACTN1, PALMD, CD36, ADGRL4, SPARC

Column: 10020_2025_1266_MOESM5_ESM.xlsx-cluster16-gene
Genes (118): MCTP2, PTPRC, TRA2B, UGCG, ITPR2, OTULINL, PIP4K2A, KLF6, LMNA, ZEB2, VIM, FTL, SAMSN1, RGS1, FCER1G, MAP2K3, IQCN, ELL2, DDIT4, IKZF2, ODC1, EIF1, CTSC, RAB27B, PTGS1, INPP4B, ATF4, ANKIB1, ALOX5AP, CREM, IL18, ANXA1, HPGDS, JMJD1C, TNFAIP8, IL33R, CD44, CSRNP1, GNPTAB, TUT4, ACSL4, MS4A2, DENND1B, MCL1, PABPC1, EXTL3, NIBAN1, RAC2, TH, CSNK1A1, PTP4A2, KIT, LAPTM5, ARHGDIB, HNRNPH1, RUFY3, REL, PSMB9, RNASE4, DOCK10, CSTB, NFKBIZ, HERPUD1, BASP1, FTH1, RAPGEF2, FCER1A, SRGN, BTG1, DDX5, SYNE2, SFPQ, MAP3K2, TIPARP, PELI1, NFKBIA, LITAF, AMD1, STXBP5, SGPL1, MITF, CACNA1D, MCTP1, UBB, LAT, BIRC3, S100A10, CD37, GPM6A, MYB, PLIN2, VNN2, GRAP2, TPSB2, TNFAIP3, VWA5A, SLC45A3, SLC5A3, S100A11, RHOH, LCP2, EIF5, ORAI2, CAPG, GCSAML, HSP90AA1, DUSP6, SATB1, AHR, LTC4S, METRNL, SRSF5, NFKB1, HDC, RAB32, HSPH1, DENND4A, ADGRE5

Column: 10020_2025_1266_MOESM5_ESM.xlsx-cluster16-genes_no_LOC
Genes (121): HPGDS, PTGS1, IL33R, METRNL, ANKIB1, MITF, CSTB, SFPQ, ORAI2, MYB, FCER1G, CACNA1D, DUSP6, IQCN, GCSAML, FTL, HERPUD1, AHR, CD44, IKZF2, PSMB9, VWA5A, LMNA, RUFY3, RNASE4, MS4A2, UGCG, UBB, IL18, SYNE2, NFKB1, STXBP5, PLIN2, TIPARP, DDIT4, CD37, LAPTM5, EIF5, PELI1, DENND4A, HSPH1, MAP2K3, VNN2, SGPL1, ODC1, LCP2, MCTP2, CSNK1A1, TRA2B, SLC45A3, KLF6, RAPGEF2, TH, PABPC1, CD46, SRGN, CSRNP1, NFKBIA, S100A11, EXTL3, AMD1, BASP1, ITPR2, RAB32, VIM, KIT, ACSL4, RAB27B, CREM, FOSL2, FCER1A, HSP90AA1, REL, GPM6A, OTULINL, BIRC3, HNRNPH1, PTPRC, DENND1B, ARHGDIB, EIF1, RGS1, ITPRID2, MCTP1, NFKBIZ, DDX5, CAPG, GRAP2, LITAF, SRSF5, ADGRE5, RAC2, GNPTAB, PTP4A2, TPSB2, ZEB2, INPP4B, TUT4, MAP3K2, FTH1, BTG1, ATF4, SATB1, TNFAIP3, ELL2, LTC4S, NIBAN1, CTSC, SAMSN1, JMJD1C, RHOH, PIP4K2A, LAT, HDC, ANXA1, MCL1, S100A10, SLC5A3, DOCK10, ALOX5AP, TNFAIP8

Column: 10020_2025_1266_MOESM5_ESM.xlsx-cluster17-gene
Genes (166): DPYSL3, NR2F1, IPO11, FSCN1, PTPN14, CCL21, SCN1B, PRSS23, FGL2, S1PR1, CCDC80, YES1, TSHZ2, RAMP2, FRMD4B, RELN, TFPI, MAGI1, SMYD2, HSPB8, MAP4K2, FAM174B, HOXD9, GALNT1, CALML4, ECSCR, SEMA6A, ARL4A, GYPC, ADIRF, TPM4, YWHAH, PARD6G, CD200, IL6ST, TSPAN5, RASGRP3, RAB11FIP5, COL18A1, FLRT2, PDLIM4, ITGA9, TPM3, SLC39A14, PEAR1, SMAD1, NID2, MUSTN1, TIMP1, TCN2, PLAT, CAVIN2, HOMER3, ITGA6, TIMP2, RNF38, NECTIN2, DOCK9, THY1, VGLL4, SNX2, SEMA3A, DENND4A, MAN2A1, YPEL2, OSMR, PTGFRN, PTN, EHD4, NRP2, ITGB4, WWTR1, IGF1, AHNAK, S100A16, PCSK6, CNKSR3, DTX1, TLL1, LAMA4, DLG1, SLCO2B1, MTMR2, NTAN1, MAP3K1, KCTD12, SHE, SFRP1, LAP3, MANSC1, MYLIP, MEF2C, IFNGR1, ARRB1, EMP1, CCDC50, RHOJ, ELK3, PYGO2, CLEC3B, TGM2, PGM5, KLHL4, PAM, PIEZO2, KDR, DAP, IGFBP5, FLNC, LMO2, XG, MDFIC, PROCR, SEPTIN9, PRKCZ, GJA1, GPX1, TSPAN18, MARCKSL1, HYAL2, CCDC88A, S100A10, SEMA3D, AKAP12, UTRN, F8, ADAM10, CD99, LTBP1, EPHB4, TNXB, PPFIBP1, PLPP1, CD9, TMEM61, FBN1, IGFBP6, PKHD1L1, CDC42BPA, PDPN, VIM, LYVE1, PKDCC, LAMB1, MMRN1, ADD3, PLSCR4, NQO2, ANXA2, LAYN, FLT4, GPM6A, RARRES2, NR2F2, TUBB, RAB11A, RALB, TIPE3, CDH13, NOTCH1, NFAT5, GNG11, PROX1, CDC42EP5, PECAM1, SNTB2

Column: 10020_2025_1266_MOESM5_ESM.xlsx-cluster17-genes_no_LOC
Genes (173): CLEC3B, EHD4, RAMP2, TMEM61, MAP3K1, PLPP1, AHNAK, TFPI, CCDC80, PKDCC, MANSC1, TPM3, SMYD2, PGM5, ADIRF, S1PR1, FRMD4B, COL18A1, SEMA6A, TCN2, SFRP1, TNXB, LAMB1, SLAMF9, MDFIC, TSPAN18, CD9, CCL21, TPM4, PPFIBP1, STAB1, IGFBP6, RAB11A, MAN2A1, MMRN1, MAGI1, SEPTIN9, IL6ST, LAMA4, RELN, DLG1, WWTR1, VGLL4, MAP4K2, SNX2, ITGA9, ITGB4, FLT4, PLSCR4, TSPAN5, RNF38, S100A10, DTX1, XG, FSCN1, PTN, SEMA3A, LAP3, PLAAT3, MT2A, IPO11, PROCR, ADD3, PECAM1, ECSCR, RASGRP3, SHE, NFAT5, HOMER3, NR2F1, MEF2C, HSPB8, CAVIN2, SLC39A14, FLRT2, YPEL2, PCSK6, TUBB, TIMP1, HYAL2, TLL1, PLAT, CDH13, CDC42EP5, FBN1, LMO2, MARCKSL1, PTGFRN, PROX1, GALNT1, EPHB4, PAM, TSHZ2, DENND4A, IGFBP5, AKAP12, YWHAH, RAB11FIP5, NRP2, NECTIN2, SLCO2B1, GNG11, ADAM10, KCTD12, ARL4A, SNTB2, CNKSR3, IGF1, DOCK9, F8, NID2, NTAN1, ELK3, CALML4, SEMA3D, TIMP2, FLNC, S100A16, PTPN14, RALB, OSMR, CSGALNACT1, NOTCH1, UTRN, IFNGR1, LTBP1, CCDC50, MYLIP, VIM, PIEZO2, SCN1B, CDC42BPA, PKHD1L1, PYGO2, GJA1, EMP1, GPM6A, PRKCZ, TIPE3, CLU, GPX1, SMAD1, RARRES2, PDLIM4, RHOJ, HOXD9, NQO2, PRSS23, ITGA6, MUSTN1, FAM174B, ARRB1, KLHL4, DAP, NR2F2, GYPC, DPYSL3, PARD6G, LYVE1, KDR, LAYN, ANXA2, CD99, FGL2, PDPN, THY1, YBX3, YES1, CD200, PEAR1, MTMR2, CCDC88A, TGM2

Column: 10020_2025_1266_MOESM5_ESM.xlsx-cluster18-gene
Genes (73): MATN4, SELENOW, RAB25, TMEM238, SFTPA1, CLTB, TXN, ALCAM, ANXA1, COL4A3, NEBL, MGST1, GPRC5A, SCEL, S100A2, MUC1, LMO7, SPINT2, LRRFIP1, PDPN, SFTPB, CLDN18, CAT, NOXO1, POR, CTSH, TMEM229B, PRDX6, COL4A4, ADM, SLC34A2, EPCAM, DSTN, NPNT, GLRX5, WFDC2, GSTT2B, PRR15L, GSTA1, SFTPC, NKX2-1, KRTCAP3, CAVIN2, MME, MAL2, PLEKHB1, KRT7, PRDX5, HOPX, DTNA, TLCD2, SMIM5, BLVRB, AQP5, ALDH1A1, GOLGA4, ALAS1, AGER, EPDR1, TSPAN13, TST, SFTA2, NPC2, CLIC5, IRX1, KRT8, HSD17B11, MYH14, KRT18, EZR, TSTD1, TNFSF10, CLEC3B

Column: 10020_2025_1266_MOESM5_ESM.xlsx-cluster18-genes_no_LOC
Genes (76): ADM, CLDN18, SELENOW, NKX2-1, BLVRB, TSPAN13, MYH14, SFTPA1, TMEM238, KRTCAP3, PRR15L, ALCAM, CLEC3B, IRX1, PDPN, LMO7, TSTD1, GSTA1, PRDX6, SFTPB, TMEM229B, TLCD2, GLRX5, COL4A4, WFDC2, BCAM, NEBL, MGST1, EPDR1, TST, NOXO1, RAB25, CAT, S100A2, SMIM5, PRDX5, GPRC5A, MATN4, HOPX, EPCAM, PLEKHB1, SPINT2, DTNA, KRT18, SFTA2, DSTN, CXCL17, MME, AQP5, NPNT, CLTB, GSTT2B, AGER, HSD17B11, POR, ALAS1, CTSH, MUC1, TXN, LRRFIP1, MAL2, EZR, ALDH1A1, SLC34A2, COL4A3, ANXA1, TNFSF10, KRT19, KRT8, KRT7, GOLGA4, SCEL, CLIC5, SFTPC, CAVIN2, NPC2

Column: 10020_2025_1266_MOESM6_ESM.xlsx-cluster0-gene
Genes (184): IRX1, GSAP, MUC15, PI4KA, RACK1, FMO2, NEBL, GSTA1, KRT7, TACSTD2, PKDCC, CLDN18, PRRG1, HOMER1, GLRX5, EPCAM, BMP1, MME, MUC1, BACE2, CISH, FBP1, NBEAL1, SPRY3, TSTD1, CFI, PTPRF, EIF2S3, NOL10, ANXA2, NOXA1, ID1, PRDX5, MPZL2, FBP2, SLC25A36, ANXA1, SPOCK2, ATP5MC2, WWC2, TMEM50B, EIF2AK4, CLDN4, FOXA2, CDS1, STOX2, MAGI3, HPN, TFF2, VMO1, MIF, GPRC5A, IRX5, CDC42EP5, PHLDA1, PLEKHB1, SYTL2, EML4, CERS2, FGFR2, CXADR, FABP5, SLC26A2, KCNJ2, LAMP3, CAT, PODN, PRR15L, CITED1, ANK3, LAMA3, DOK4, MYOF, S100G, MID1IP1, NPC2, AGRN, ASAH1, MECOM, PRSS8, MAL2, PRRG3, PRSS35, NPNT, GPM6A, MITF, NUDT4, DSG2, EDN3, WFDC2, CLDN7, SSR2, OSBPL3, LRRFIP1, SNX4, PON3, CTSZ, ANKRD29, MYH14, CGNL1, DRAM1, PEBP4, ERRFI1, KRT8, SPINT2, UNC119, SERP1, SFTPC, TST, LMO7, MBOAT1, UTRN, BMP2, GOLGA4, FERMT1, TSPAN13, S100A10, SEC14L2, CDH1, SFTA2, SLC39A8, ID2, PRSS22, PLCXD1, SYTL1, ANO1, HPCAL1, LAMB3, CTSH, DMD, FLRT3, PDPN, MBIP, TMEM229B, YBX1, ETV5, ALCAM, FASN, GSTT2B, DSTN, CDO1, FOXP2, NKX2-1, CADM1, FAM149A, FRMD3, TMEM238, LRRK2, SMIM5, AGER, MGST1, SDC4, SLC1A1, KRT18, SFTPD, SLC22A31, CD24, EPDR1, SFTPB, COL4A4, ZDHHC3, ANXA3, SLC34A2, EEF1A1, RAB25, ATP1B1, EEF1B2, AGPAT2, ACSM3, SLC12A2, FRRS1L, CD9, MATN4, APBB2, GALNT5, KLF5, CLDN10, SFTPA1, ARHGEF26, ELF3, PTPN18, PPP1R9A, IRX3, VEPH1

Column: 10020_2025_1266_MOESM6_ESM.xlsx-cluster0-genes_no_LOC
Genes (196): CAT, NPC2, SFTPC, CTSZ, HPN, ELF3, SLC12A2, NBEAL1, NPNT, ANXA2, CD46, RACK1, EEF1A1, ARHGEF26, PPP1R9A, S100A10, FERMT1, UNC119, CERS2, GSAP, LAMA3, SFTA2, MAGI3, KRT8, CISH, EIF2S3, HPCAL1, SLC1A1, SLC34A2, MAL2, LRRFIP1, COL4A4, KLF5, STOX2, PRRG1, UTRN, PKDCC, S100G, SLC25A36, FOXA2, FBP2, PRSS8, CTSH, PON3, BCAM, CGNL1, TMEM229B, MBOAT1, SMIM5, KRT7, ATP5MC2, PTPN18, TFF2, ID2, GSTA1, ACSM3, SLC22A31, DSTN, LAMP3, CLDN7, TMEM50B, EML4, LRRK2, MITF, TACSTD2, MYOF, WFDC2, MECOM, IRX1, SFTPA1, ANXA1, PRSS35, GPRC5A, PEBP4, FRMD3, TSTD1, CLDN10, ASAH1, EDN3, EIF2AK4, APBB2, SYTL1, CLDN4, ZDHHC3, TMEM238, NKX2-1, EPDR1, NEBL, BACE2, SERP1, MIF, CDO1, SFTPB, FGFR2, SPINT2, CD9, EPCAM, NUDT4, IRX2, RPLP1, MID1IP1, CITED1, VMO1, BMP1, LMO7, WWC2, SSR2, MUC1, ATP5F1E, FLRT3, FABP5, AGRN, PRR15L, FAM149A, FRRS1L, IRX3, TST, GNAS, ANK3, PRSS22, MPZL2, GSTT2B, ALCAM, SEC14L2, KCNJ2, ANXA3, PODN, CDS1, MATN4, SLC39A8, DRAM1, KRT18, SDC4, DMD, NOL10, CFI, SFTPD, PI4KA, RPL27A, OSBPL3, SULT1A1, AGER, PRRG3, DSG2, MUC15, TSPAN13, CNN2, MBIP, EEF1B2, CDC42EP5, DOK4, PLEKHB1, MME, FASN, ID1, CD24, MGST1, PRDX5, ETV5, CYP4V2, GLRX5, ANO1, SNX4, GPM6A, AGPAT2, LAMB3, SYTL2, IRX5, BMP2, VEPH1, RAB25, NOXA1, CDH1, ANKRD29, SPOCK2, SPRY3, CLDN18, FBP1, YBX1, PHLDA1, PTPRF, FOXP2, PDPN, SLC26A2, ERRFI1, GALNT5, FMO2, PLCXD1, CXADR, DDT, HOMER1, ATP1B1, MYH14, GOLGA4, KRT19, CADM1

Column: 10020_2025_1266_MOESM6_ESM.xlsx-cluster1-gene
Genes (110): SPON1, LAMC1, KCTD12, COL4A5, SLIT2, FSTL1, ANPEP, GPC3, MARCKS, ARHGAP20, LIMCH1, TXNIP, FIBIN, COL6A2, PIEZO2, MT-ND5, OGN, CA3, COL1A2, PHEX, PMP22, MACF1, RIMKLB, APOE, COL5A2, BMP3, MYH10, GNG11, PPP1R14A, MBNL2, PCDH18, OLFML3, SUMO2, IGFBP6, CFH, RNASE4, PCOLCE2, ALDH1A1, TNC, PLPP3, ZYX, PLXDC2, PLAGL1, COL14A1, EDNRA, VCAN, LOXL1, PTPRD, ELN, ISLR, HHIP, CAMK2N1, CDH11, SLIT3, COL13A1, FHL1, SEPTIN11, AKAP12, TFPI, NPNT, ASPN, BGN, VEGFD, COL1A1, MGP, ALDH1A3, CCDC80, NEXN, MEOX2, SELENOP, PCOLCE, EVA1B, AP2S1, LAMA4, IL33, TCF21, TMSB4X, FN1, EPHX1, COLEC12, PLAC9, CAPN6, PGM5, MAG, ROBO1, NEO1, IGF2, WASF3, ZEB2, GSTM3, RARRES2, ROBO2, ADAMTS7, OLFML2A, TIMP2, CACNA1D, SPATS2L, COL6A1, ITGA8, CALD1, FBLN5, CELF2, BMP5, LAPTM4A, COL6A3, TMEM45A, RUNX1T1, COL3A1, FCGRT, PKIG

Column: 10020_2025_1266_MOESM6_ESM.xlsx-cluster1-genes_no_LOC
Genes (114): ANPEP, AP2S1, PLPP3, PKIG, CAMK2N1, MEOX2, TACC3, KCTD12, COL1A1, CFHR3, TXNIP, MT-ND5, CALD1, FCGRT, TMEM45A, HHIP, COL14A1, NEO1, APOE, COL5A2, COL13A1, SPON1, MACF1, ROBO2, BMP3, LAPTM4A, CCDC80, MARCKS, ALDH1A3, SLIT3, COLEC12, COL6A2, FSTL1, SUMO2, PLAC9, SEPTIN11, COL6A3, SELENOP, ROBO1, PTPRD, LOXL1, SLIT2, WASF3, PLXDC2, TNC, IGFBP6, CACNA1D, MAG, VEGFD, EPHX1, COL6A1, AKAP12, ISLR, LIMCH1, BMP5, GSTM3, PGM5, FN1, MGP, ZYX, BGN, CA3, ITGA8, PCOLCE, ZEB2, CAPN6, NPNT, CDH11, CFH, NEXN, OLFML3, MYH10, ALDH1A1, ARHGAP20, TMSB4X, PLAGL1, LAMC1, OGN, MBNL2, SPATS2L, COL1A2, GSTM1, EDNRA, IGF2, RIMKLB, PCDH18, RNASE4, FBLN5, COL4A5, TFPI, RARRES2, ADAMTS7, TCF21, CELF2, LY75, OLFML2A, FIBIN, TIMP2, PMP22, PIEZO2, LAMA4, ASPN, IL33, COL3A1, GPC3, PPP1R14A, EVA1B, FHL1, PHEX, GNG11, RUNX1T1, VCAN, PCOLCE2, ELN

Column: 10020_2025_1266_MOESM6_ESM.xlsx-cluster2-gene
Genes (221): RALGDS, COTL1, GASK1B, JMJD1C, PYGO2, VWA5A, N4BP1, GARRE1, EHD4, TCF4, ITGA6, RPS6KA3, EDNRB, DHRS3, CAVIN3, SCHIP1, RALB, FOXF1, SEMA6A, LIFR, FAM124B, ARHGEF3, KDR, DOCK9, TPM3, YES1, SNRK, ERG, CDH5, ETS1, CALM1, MAP3K11, AFAP1L1, STMN1, CAV1, TAMALIN, CCDC85B, NEDD4L, CLEC2D, SCARF1, ARHGEF15, HDAC7, TJP1, KIAA1217, SOX17, PEA15, THBD, ITGA2, RGCC, CDC42EP1, ARAP3, ILDR2, ADGRL2, ELK3, B2M, SRGN, COL4A1, DPP4, PLEKHA1, FZD4, SEC14L1, KLF2, FLI1, NOTCH1, ABCG2, NRP1, GNAI2, N4BP3, TACC1, USHBP1, HHEX, PALMD, CAV2, MFNG, NREP, CYYR1, VIM, SSH2, CLIC1, LDB2, ATF7IP2, LMO2, AFF3, HEG1, CREB5, JCAD, TSPAN18, FAM43A, HES2, SNAP23, PCDH17, NPDC1, DTNBP1, MEIS2, RASGRP3, ST8SIA4, DPYSL3, KITLG, PAM, ARMCX1, TCN2, BCL6B, CLEC3B, ECSCR, NCKAP5, S1PR1, MAP4K2, PLK2, HS2ST1, COL18A1, MYZAP, SWAP70, REEP3, ACVRL1, PTPRM, PAK2, CMTM3, TXNIP, GYPC, MDK, PLEKHG1, CALCRL, RIPOR1, HSPA12B, NCALD, MSN, HSPB1, PECAM1, EGFL7, AHR, VAT1, PPP2R5A, CD34, HPGD, HOPX, CLEC14A, PDGFB, EMCN, RASIP1, PRDM1, LAPTM5, ADGRL4, LUZP1, TNFSF10, GGH, RDX, PLVAP, USP46, SLC2A3, TMSB4X, CTNND1, ROBO4, MMRN2, MVB12A, FILIP1, ELMO1, EFNA1, MYO6, TM4SF18, SH3GLB1, GULP1, MRTFB, TBX3, ITGA5, RNF38, KRT10, PREX2, ETNK1, TNNI2, MBNL2, ITM2B, ATP2B1, TM4SF1, SCARB1, SPARC, JUP, LXN, MEF2C, CDC42EP3, PTPRB, ELK4, EFR3A, ARHGAP18, TEK, GNG11, LPAR6, CLEC1A, TPST2, ACSL4, CNN3, RGS3, PRKCH, IFNGR1, ADGRF5, IFITM3, ARHGAP29, RAPGEF5, APP, CLIC2, H2AZ1, FAM110D, STOM, SHE, TMOD3, FAM13C, FSCN1, FRYL, ECE1, CAVIN2, SPTBN1, SPARCL1, COL15A1, RAMP2, BAG5, CTNNB1, ZEB1, GPIHBP1, QKI, SMAGP, EPAS1, THSD1
